Source: Rummagene, which extracts columns of genes from supplementary tables. Genes are given as human symbols even where the study used another organism, and not in the table's order.

Genes (5): CYP2C19 CYP2D6 CYP3A5 OCA2 SULT1A1
Column: 1471-2407-10-313.nxml--Unnamed_0

Paper: PMC2910688
